Paper: PMC8671548 (part 2 of 2)
Gene lists read by software from the paper's tables and supplementary files (Rummagene). Names were converted to human gene symbols, whatever the organism studied; row order is not kept.

Column: 41598_2021_3309_MOESM4_ESM.xlsx-SvOV-Unnamed_1
Caption: 1% of the considered differentially expressed genes in the SvOV TRN (see Supplementary Table **S3**)  Supplementary Table S3
Genes (1171): ADNP, AFF1, AFF4, AHR, AHRR, ALX1, ALX3, ALX4, AP5Z1, AR, ARID1A, ARID1B, ARID2, ARID3A, ARID3B, ARID3C, ARID4A, ARID4B, ARID5A, ARID5B, ARNT, ARNT2, ARX, ASCL2, ATF1, ATF2, ATF3, ATF4, ATF5, ATF6, ATF6B, ATF7, ATOH7, ATOH8, BACH1, BACH2, BARX1, BARX2, BATF, BATF2, BATF3, BAZ2A, BAZ2B, BBX, BCL11A, BCL11B, BCL6, BHLHA15, BHLHE40, BHLHE41, BMAL1, BMAL2, BNC2, CAMTA1, CAMTA2, CARHSP1, CBFB, CDC5L, CDIP1, CDX2, CEBPA, CEBPB, CEBPD, CEBPG, CERS2, CERS3, CERS4, CERS5, CERS6, CIC, CLOCK, CREB1, CREB3, CREB3L1, CREB3L2, CREB3L3, CREB3L4, CREB5, CREBL2, CREBZF, CREM, CSDE1, CTCF, CUX2, DBP, DDIT3, DLX1, DLX2, DLX3, DLX4, DLX5, DMBX1, DMRT1, DMRTA1, DMRTA2, DMTF1, DNAJC1, DNAJC2, E2F1, E2F2, E2F3, E2F4, E2F5, E2F6, E2F7, E2F8, E4F1, EAF2, EBF1, EBF4, EGR1, EGR2, EGR3, EGR4, EHF, ELF1, ELF2, ELF3, ELF4, ELF5, ELK1, ELK3, ELK4, EN1, EN2, EOMES, ERF, ERG, ESR1, ESRRA, ESRRB, ESRRG, ETS1, ETS2, ETV1, ETV2, ETV3, ETV4, ETV5, ETV6, ETV7, FIZ1, FLI1, FOS, FOSB, FOSL1, FOSL2, FOXA1, FOXA2, FOXA3, FOXC1, FOXC2, FOXD2, FOXD3, FOXD4, FOXD4L1, FOXE1, FOXF2, FOXH1, FOXJ2, FOXJ3, FOXK1, FOXK2, FOXL1, FOXL2, FOXM1, FOXN1, FOXN2, FOXN3, FOXN4, FOXO1, FOXO3, FOXO4, FOXP1, FOXP2, FOXP3, FOXP4, FOXQ1, GABPA, GATA2, GATA3, GATA4, GATA5, GATA6, GATAD1, GBX2, GCM1, GLI1, GLI2, GLI3, GLI4, GLIS3, GMEB1, GMEB2, GRHL1, GRHL2, GRHL3, GSC, GTF2IRD1, GTF2IRD2, GTF2IRD2B, GTF3A, GZF1, HAND2, HBP1, HDX, HES1, HES2, HES4, HES6, HES7, HEY1, HEY2, HEYL, HHEX, HIC1, HIC2, HIF1A, HINFP, HIVEP1, HIVEP2, HIVEP3, HLF, HLX, HMBOX1, HMG20A, HMG20B, HMGA1, HMGA2, HMGB1, HMGB2, HMGB3, HMGXB3, HMGXB4, HMX1, HNF1A, HNF4A, HNF4G, HOMEZ, HOPX, HOXA1, HOXA10, HOXA13, HOXA2, HOXA3, HOXA4, HOXA5, HOXA6, HOXA7, HOXB13, HOXB2, HOXB3, HOXB4, HOXB5, HOXB6, HOXB8, HOXB9, HOXC10, HOXC11, HOXC13, HOXC4, HOXC5, HOXC6, HOXC8, HOXC9, HOXD1, HOXD10, HOXD11, HOXD13, HOXD4, HOXD8, HOXD9, HSF1, HSF2, HSF4, ID1, ID2, ID3, ID4, IKZF2, IKZF3, IKZF4, IKZF5, IRF1, IRF2, IRF3, IRF4, IRF5, IRF6, IRF7, IRF8, IRF9, IRX1, IRX2, IRX3, IRX4, IRX5, ISL1, ISL2, JARID2, JDP2, JUN, JUNB, JUND, KAT7, KDM5A, KDM5B, KDM5C, KDM5D, KLF10, KLF11, KLF12, KLF15, KLF16, KLF2, KLF3, KLF4, KLF5, KLF6, KLF7, KLF8, KLF9, L3MBTL1, L3MBTL4, LBX2, LCOR, LCORL, LEF1, LHX2, LHX3, LHX4, LHX5, LHX6, LHX8, LHX9, LIN28B, LITAF, LMX1B, LYL1, MAF, MAFA, MAFB, MAFF, MAFG, MAFK, MAX, MAZ, MBD1, MBD2, MBD3, MBD4, MECOM, MECP2, MEF2A, MEF2C, MEF2D, MEIS1, MEIS2, MEIS3, MEOX2, MESP1, MGA, MIER3, MITF, MLX, MLXIP, MLXIPL, MNT, MNX1, MSC, MSX1, MSX2, MTA1, MTA2, MTA3, MTF1, MXD1, MXD3, MXD4, MXI1, MYB, MYBL1, MYBL2, MYC, MYCN, MYNN, MYRF, MYSM1, MZF1, NCOR1, NCOR2, NEUROG1, NFAT5, NFATC1, NFATC2, NFATC3, NFATC4, NFE2, NFE2L1, NFE2L2, NFE2L3, NFIA, NFIB, NFIC, NFIL3, NFIX, NFKB1, NFKB2, NFX1, NFXL1, NFYA, NFYB, NFYC, NHLH1, NHLH2, NKX2-1, NKX2-5, NKX2-8, NKX3-1, NKX3-2, NKX6-1, NPAS1, NPAS2, NR0B1, NR1D1, NR1D2, NR1H2, NR1H3, NR1H4, NR1I2, NR2C1, NR2C2, NR2F1, NR2F2, NR2F6, NR3C1, NR3C2, NR4A1, NR4A2, NR4A3, NR5A2, NR6A1, NRF1, NRL, ONECUT1, ONECUT2, ONECUT3, OSR1, OSR2, OTX1, OVOL1, OVOL2, PATZ1, PAX2, PAX6, PAX7, PAX8, PAX9, PBRM1, PBX1, PBX2, PBX3, PBX4, PDX1, PEG3, PIAS1, PIAS2, PIAS3, PIAS4, PINX1, PITX1, PITX2, PKNOX1, PLAG1, PLAGL1, PLAGL2, PMS1, POU2F1, POU2F2, POU2F3, POU3F1, POU3F3, POU4F1, POU5F1, POU5F1B, PPARA, PPARD, PPARG, PRDM1, PRDM10, PRDM12, PRDM13, PRDM15, PRDM16, PRDM2, PRDM4, PRDM5, PRDM6, PRDM8, PREB, PROX1, PROX2, PRRX2, RARA, RARB, RARG, RBAK, RBPJ, RCOR1, RCOR2, RCOR3, REL, RELA, RELB, REPIN1, RERE, REST, RFX1, RFX2, RFX3, RFX5, RFX7, RNF138, RORA, RORB, RORC, RREB1, RUNX1, RUNX2, RUNX3, RXRA, RXRB, SALL1, SALL2, SALL4, SATB1, SATB2, SETDB1, SETDB2, SHOX2, SIX1, SIX2, SIX3, SIX4, SIX5, SMAD1, SMAD2, SMAD3, SMAD4, SMAD5, SMAD6, SMAD7, SMAD9, SMARCC1, SMARCC2, SMARCE1, SNAI1, SNAI2, SNAI3, SNAPC4, SOX12, SOX13, SOX15, SOX17, SOX18, SOX2, SOX21, SOX30, SOX4, SOX6, SOX7, SOX8, SOX9, SP1, SP100, SP110, SP140, SP140L, SP2, SP3, SP4, SP5, SP6, SP8, SP9, SPDEF, SREBF1, SREBF2, SRF, SSRP1, STAT1, STAT2, STAT3, STAT4, STAT5A, STAT5B, STAT6, SUB1, TADA2B, TBX1, TBX15, TBX18, TBX19, TBX2, TBX20, TBX3, TBX4, TBX6, TCF12, TCF21, TCF3, TCF4, TCF7, TCF7L1, TCF7L2, TCFL5, TEAD1, TEAD2, TEAD3, TEAD4, TEF, TERF1, TERF2, TFAM, TFAP2A, TFAP2C, TFAP2E, TFAP4, TFCP2, TFCP2L1, TFDP1, TFDP2, TFE3, TFEB, TGIF1, TGIF2, THAP1, THAP10, THAP11, THAP2, THAP3, THAP4, THAP5, THAP6, THAP7, THAP8, THAP9, THRA, THRB, TLX1, TLX2, TLX3, TOX2, TOX3, TOX4, TP53, TP63, TP73, TRERF1, TRPS1, TSC22D1, TSC22D2, TSC22D3, TSC22D4, TSHZ1, TSHZ3, TTF1, TUB, TULP3, TULP4, TWIST1, TWIST2, UBP1, UBTF, USF1, USF2, VAX1, VAX2, VDR, VEZF1, VSX1, VTN, WIZ, WT1, XBP1, YBX1, YBX2, YY1, YY2, ZBED1, ZBED2, ZBED3, ZBED4, ZBTB1, ZBTB10, ZBTB11, ZBTB12, ZBTB14, ZBTB17, ZBTB18, ZBTB2, ZBTB20, ZBTB21, ZBTB24, ZBTB25, ZBTB26, ZBTB3, ZBTB32, ZBTB33, ZBTB34, ZBTB35, ZBTB37, ZBTB38, ZBTB4, ZBTB40, ZBTB41, ZBTB42, ZBTB43, ZBTB44, ZBTB45, ZBTB46, ZBTB47, ZBTB48, ZBTB49, ZBTB6, ZBTB7A, ZBTB7B, ZBTB7C, ZBTB8A, ZEB1, ZEB2, ZFAT, ZFHX2, ZFHX3, ZFHX4, ZFP1, ZFP14, ZFP2, ZFP28, ZFP3, ZFP30, ZFP37, ZFP41, ZFP42, ZFP57, ZFP62, ZFP64, ZFP69, ZFP69B, ZFP90, ZFP91, ZFPM1, ZFTA, ZFX, ZFY, ZGLP1, ZHX1, ZHX2, ZHX3, ZIC2, ZIC5, ZIK1, ZKSCAN1, ZKSCAN2, ZKSCAN3, ZKSCAN4, ZKSCAN5, ZKSCAN7, ZKSCAN8, ZMIZ1, ZMIZ2, ZNF101, ZNF107, ZNF114, ZNF117, ZNF12, ZNF121, ZNF124, ZNF132, ZNF133, ZNF134, ZNF135, ZNF136, ZNF138, ZNF14, ZNF140, ZNF141, ZNF142, ZNF143, ZNF146, ZNF148, ZNF155, ZNF157, ZNF16, ZNF160, ZNF165, ZNF169, ZNF17, ZNF174, ZNF175, ZNF18, ZNF180, ZNF181, ZNF182, ZNF184, ZNF189, ZNF19, ZNF195, ZNF197, ZNF200, ZNF202, ZNF205, ZNF208, ZNF211, ZNF212, ZNF213, ZNF214, ZNF215, ZNF217, ZNF219, ZNF22, ZNF221, ZNF222, ZNF226, ZNF227, ZNF23, ZNF230, ZNF232, ZNF233, ZNF235, ZNF236, ZNF239, ZNF24, ZNF248, ZNF25, ZNF250, ZNF251, ZNF254, ZNF256, ZNF257, ZNF26, ZNF260, ZNF263, ZNF264, ZNF266, ZNF267, ZNF268, ZNF274, ZNF275, ZNF276, ZNF28, ZNF280D, ZNF281, ZNF282, ZNF284, ZNF286A, ZNF287, ZNF292, ZNF296, ZNF3, ZNF30, ZNF300, ZNF302, ZNF311, ZNF317, ZNF319, ZNF32, ZNF320, ZNF322, ZNF324, ZNF324B, ZNF329, ZNF331, ZNF333, ZNF334, ZNF335, ZNF337, ZNF33A, ZNF33B, ZNF34, ZNF341, ZNF343, ZNF345, ZNF347, ZNF35, ZNF354A, ZNF354B, ZNF354C, ZNF358, ZNF362, ZNF367, ZNF37A, ZNF382, ZNF383, ZNF384, ZNF391, ZNF394, ZNF396, ZNF397, ZNF398, ZNF404, ZNF407, ZNF408, ZNF41, ZNF410, ZNF415, ZNF416, ZNF417, ZNF418, ZNF419, ZNF420, ZNF425, ZNF426, ZNF429, ZNF431, ZNF433, ZNF436, ZNF439, ZNF44, ZNF440, ZNF441, ZNF442, ZNF443, ZNF444, ZNF445, ZNF446, ZNF449, ZNF45, ZNF451, ZNF454, ZNF460, ZNF461, ZNF467, ZNF468, ZNF469, ZNF470, ZNF471, ZNF473, ZNF48, ZNF480, ZNF483, ZNF484, ZNF485, ZNF490, ZNF491, ZNF492, ZNF493, ZNF496, ZNF497, ZNF500, ZNF501, ZNF502, ZNF506, ZNF507, ZNF510, ZNF512, ZNF512B, ZNF513, ZNF514, ZNF516, ZNF517, ZNF519, ZNF524, ZNF525, ZNF526, ZNF527, ZNF528, ZNF529, ZNF530, ZNF532, ZNF534, ZNF543, ZNF544, ZNF546, ZNF547, ZNF548, ZNF549, ZNF550, ZNF551, ZNF552, ZNF554, ZNF555, ZNF556, ZNF557, ZNF558, ZNF559, ZNF560, ZNF561, ZNF562, ZNF563, ZNF564, ZNF565, ZNF566, ZNF567, ZNF568, ZNF569, ZNF57, ZNF570, ZNF571, ZNF572, ZNF573, ZNF574, ZNF575, ZNF576, ZNF577, ZNF579, ZNF580, ZNF581, ZNF582, ZNF583, ZNF584, ZNF585A, ZNF585B, ZNF586, ZNF587, ZNF589, ZNF594, ZNF596, ZNF597, ZNF599, ZNF600, ZNF605, ZNF606, ZNF607, ZNF610, ZNF611, ZNF613, ZNF614, ZNF615, ZNF616, ZNF619, ZNF620, ZNF621, ZNF623, ZNF624, ZNF626, ZNF627, ZNF628, ZNF629, ZNF630, ZNF639, ZNF641, ZNF644, ZNF646, ZNF649, ZNF652, ZNF653, ZNF655, ZNF662, ZNF664, ZNF665, ZNF667, ZNF668, ZNF669, ZNF671, ZNF672, ZNF674, ZNF675, ZNF677, ZNF678, ZNF680, ZNF681, ZNF682, ZNF684, ZNF687, ZNF688, ZNF689, ZNF69, ZNF691, ZNF692, ZNF695, ZNF696, ZNF697, ZNF699, ZNF7, ZNF70, ZNF700, ZNF701, ZNF707, ZNF708, ZNF709, ZNF71, ZNF710, ZNF711, ZNF713, ZNF714, ZNF717, ZNF721, ZNF726, ZNF736, ZNF74, ZNF740, ZNF746, ZNF749, ZNF75A, ZNF75D, ZNF76, ZNF763, ZNF764, ZNF765, ZNF766, ZNF768, ZNF77, ZNF770, ZNF771, ZNF772, ZNF773, ZNF774, ZNF775, ZNF776, ZNF777, ZNF778, ZNF780A, ZNF780B, ZNF782, ZNF783, ZNF784, ZNF785, ZNF786, ZNF787, ZNF789, ZNF79, ZNF790, ZNF791, ZNF792, ZNF793, ZNF799, ZNF800, ZNF805, ZNF808, ZNF81, ZNF813, ZNF814, ZNF816, ZNF821, ZNF823, ZNF827, ZNF829, ZNF83, ZNF836, ZNF837, ZNF84, ZNF841, ZNF844, ZNF845, ZNF846, ZNF860, ZNF879, ZNF880, ZNF90, ZNF91, ZNF92, ZNF93, ZSCAN12, ZSCAN16, ZSCAN18, ZSCAN2, ZSCAN20, ZSCAN21, ZSCAN22, ZSCAN23, ZSCAN25, ZSCAN29, ZSCAN30, ZSCAN31, ZSCAN32, ZSCAN5A, ZSCAN9, ZXDA, ZXDB, ZXDC
